Paper: PMC11031376 (part 2 of 2)
Source: Rummagene, which extracts columns of genes from supplementary tables. Genes are given as human symbols even where the study used another organism, and not in the table's order.

Column: mmc2.xlsx-Supplemental_Table_2-Unnamed_11
Genes (625): ABHD5, ABTB1, ACTB, ACTG1, ADA2, ADIPOR1, ADISSP, ADM, ADPGK, AFF4, AGO2, AKAP13, AKAP17A, AKAP9, AKIRIN2, ALDH2, ALKBH5, AMFR, AMPD2, ANKRD44, ANPEP, ANXA1, ANXA11, ANXA6, AOAH, AP1S2, APLP2, APMAP, APP, ARHGAP26, ARHGAP30, ARHGAP4, ARHGDIA, ARHGDIB, ARHGEF40, ARID1A, ARID1B, ARL4C, ARRB2, ASAH1, ASAP1, ATF4, ATG12, ATG2A, ATP11A, ATP13A3, ATP1B3, ATP2B1, ATP6AP2, ATRX, BASP1, BAZ2B, BCLAF1, BIRC6, BNIP3L, BOD1L1, BRAF, BRD2, BRD4, BRI3, BST1, BTF3, BTG1, C19orf38, C5AR1, C6orf62, CACUL1, CAMLG, CAP1, CAPN2, CAPNS1, CARS2, CBX4, CBX6, CCDC69, CCDC88A, CCDC88B, CCNDBP1, CCNI, CCNK, CCNL1, CCNY, CD300LF, CD302, CD37, CD44, CD48, CD55, CD83, CD86, CD93, CDA, CELF1, CELF2, CES1, CFP, CHD1, CHP1, CIRBP, CKAP4, CLEC4A, CLEC4E, CLEC7A, CLK1, CMTM3, CMTM6, CNIH1, CORO1A, COTL1, COX7A2L, CPD, CR1, CREBBP, CRISPLD2, CRTAP, CSDE1, CSF3R, CSGALNACT2, CSRNP1, CSTA, CTDNEP1, CTDSP2, CTSS, CUX1, CWC25, CXCL16, CYBB, CYP1B1, CYRIA, CYTH1, DAZAP2, DDX3X, DDX3Y, DDX5, DGKD, DIAPH1, DIPK2A, DNTTIP2, DOCK2, DOCK5, DOK3, DYSF, EAF1, EEF1A1, EEF1D, EEF2, EHD1, EIF1, EIF1AY, EIF3A, EIF3E, EIF3F, EIF3H, EIF3L, EIF3M, EIF4A1, EIF4A2, EIF4B, EIF4G2, EIF5, ELF2, ELOVL5, ENTPD1, EP300, EPC1, EREG, ERGIC1, ETF1, EVI2A, EVI2B, EWSR1, F13A1, F5, FAM120A, FAM133B, FAM20C, FAM53C, FBRS, FBXW7, FCN1, FES, FGD4, FGR, FLI1, FLNA, FMNL1, FNIP1, FOSB, FOSL2, FOXN3, FOXO3, FPR1, FURIN, FUS, FXYD5, FYB1, FYN, G0S2, GAA, GABARAPL1, GADD45A, GAS7, GDI2, GGA1, GGNBP2, GK5, GLTP, GNA13, GNAI2, GNAQ, GNB1, GNG2, GOLGB1, GPAT3, GPCPD1, GPR160, GRK6, GYG1, H1-10, H3-3A, HAPSTR1, HBA1, HBA2, HBB, HBEGF, HERPUD1, HEXB, HEXIM1, HGSNAT, HHEX, HIPK1, HIPK2, HLA-A, HLA-B, HLA-C, HLA-DMB, HLA-E, HLA-F, HMGB2, HNRNPA0, HNRNPA1, HNRNPH1, HNRNPL, HSD17B11, ICAM3, IDH3B, IDS, IER5, IFRD1, IL10RA, IMPDH1, ING3, INTS6, IQGAP1, IQGAP2, IQSEC1, IRAK1, IRAK3, IRS2, ITGAM, ITPRIP, ITSN2, IVNS1ABP, JAML, JDP2, JUNB, JUND, KCNQ1, KDM3B, KDM6B, KDM7A, KIAA0930, KIF13A, KLF10, KLF13, KLF4, KLF6, KLF7, KLF9, KMT2C, KMT2E, KYNU, LAMTOR1, LAPTM5, LASP1, LENG8, LEPROT, LILRA6, LILRB3, LIMS1, LITAF, LPCAT1, LRRFIP1, LRRK2, LSP1, LTA4H, LYZ, MAP2K1, MAP2K3, MAP2K7, MAP3K2, MAP3K3, MAP4K4, MAPKAPK3, MARK3, MAT2A, MBD2, MCEMP1, MCL1, MCUB, MECP2, MED13L, MED17, MEF2D, MEGF9, METRNL, METTL9, MID1IP1, MIDN, MKRN1, MLXIP, MNT, MPEG1, MSN, MT-ATP6, MT-CO1, MT-CO2, MT-CO3, MT-CYB, MT-ND1, MT-ND2, MT-ND3, MT-ND4, MT-ND5, MTMR11, MYADM, MYCBP2, MYH9, MYLIP, MYO1F, MYO1G, MYO9B, NACA, NAGA, NAMPT, NAP1L1, NBEAL2, NBPF19, NCF2, NCOA1, NECAP1, NFAM1, NFATC2IP, NFKBIZ, NIN, NIPBL, NKTR, NLRP3, NONO, NOP53, NR4A2, NSA2, NUDT3, NXF1, OGA, OSCAR, OSER1, OTULINL, OXA1L, PABPC1, PABPC4, PADI4, PCBP1, PCBP2, PCF11, PCNX1, PCSK7, PDE4D, PDXK, PELI2, PER1, PGAM1, PGD, PHACTR1, PHF20L1, PHIP, PIAS1, PLAUR, PLBD1, PLCB2, PLP2, PLXDC2, PLXNB2, PLXNC1, PNISR, PNN, PNPLA2, PNPLA8, POLR1D, PPP1R15A, PPP1R2, PPP2R5C, PRAM1, PRDM2, PREX1, PRKAG2, PRKAR2A, PRKCB, PRKCSH, PRNP, PROK2, PSTPIP1, PTAFR, PTBP1, PTDSS1, PTK2B, PTP4A1, PTP4A2, PTPRE, PUM1, PXN, PYGL, QPCT, QSOX1, R3HDM4, RAB11FIP1, RAB27A, RAB31, RAB3D, RACK1, RAD21, RAF1, RASA2, RASSF2, RASSF5, RB1CC1, RBBP6, RBM25, RBM3, RBM39, RBM4, RBM5, RBMS1, RBP7, RCSD1, REEP5, RETN, RGCC, RILPL2, RIN3, RIOK3, RIPK2, RNASE6, RNF130, RNF139, RNF144B, RNF166, RNF44, RNPEPL1, ROCK1, ROGDI, RPL10A, RPL13A, RPL15, RPL21, RPL23A, RPL27, RPL3, RPL37A, RPL4, RPL5, RPL7, RPL9, RPS11, RPS13, RPS16, RPS2, RPS20, RPS29, RPS3A, RPS4Y1, RPSA, RRP12, RTN3, RTN4, RXRA, S100A12, S100A9, SAMD4B, SAMSN1, SARAF, SAT1, SBF2, SCAF4, SCPEP1, SECISBP2, SELL, SEMA4D, SERINC3, SERPINB1, SESTD1, SF1, SF3A1, SF3B2, SFPQ, SGK1, SH2B3, SH3BP5, SH3TC1, SHKBP1, SIPA1L1, SLC11A1, SLC15A3, SLC24A4, SLC25A3, SLC25A36, SLC25A5, SLC25A6, SLC2A3, SLC36A4, SLC43A2, SLC6A6, SLC71A2, SLC7A7, SMARCD3, SMCHD1, SNX17, SNX18, SNX27, SORL1, SPATA13, SQOR, SREK1, SRGN, SRSF11, SRSF2, SRSF3, SRSF5, SRSF6, STK17B, STK4, STX11, STXBP2, SULF2, SUN2, SYAP1, TAMALIN, TAX1BP1, TBL1X, TCIRG1, TENT4B, TENT5A, TESC, TGFBI, THBS1, THUMPD1, TKT, TLE3, TLE4, TMEM154, TMEM165, TMEM167B, TMEM170B, TNFAIP2, TNFRSF1B, TNFSF13B, TNIP1, TOB1, TOM1, TOMM22, TP53INP2, TPT1, TRA2B, TRABD, TREM1, TRIM33, TRIM8, TRIOBP, TSC22D3, TSPO, TSPYL2, TUBB4B, TWF1, TXNDC11, TXNIP, TYK2, UBA52, UBC, UBE2D3, UBN1, UBR4, UBXN11, ULK1, UNC93B1, UQCRC2, USP15, USP16, USP3, USP7, USP8, UTRN, VAMP2, VCAN, VIM, VNN2, VPS51, VSTM1, WDFY2, WDR26, XRCC6, XRN2, YBX3, YPEL5, ZBTB43, ZBTB7A, ZCCHC8, ZFAND2A, ZFAND5, ZFHX3, ZNF207, ZNF281, ZNF385A, ZNF467, ZNF655, ZYX

Column: mmc2.xlsx-Supplemental_Table_2-Unnamed_12
Genes (993): A1BG, AASDHPPT, ABRACL, ACAA2, ACADM, ACP1, ACTB, ACTR3, ADA2, ADH5, ADI1, ADISSP, ADRM1, AIF1, AIP, AK2, AKR1A1, AKR7A2, ALDH9A1, ALKBH7, ALOX5AP, ANAPC11, ANAPC16, ANP32E, ANXA2, ANXA5, AP1S2, AP2S1, APEX1, APH1A, APIP, APPL1, APRT, ARHGDIB, ARL14EP, ARL2, ARL6IP4, ARL6IP5, ARLN, ARMH1, ARPC1B, ARPC2, ARPC3, ARPC5, ARPC5L, ATG3, ATOX1, ATP5F1C, ATP5F1D, ATP5F1E, ATP5IF1, ATP5MC1, ATP5MC2, ATP5MC3, ATP5ME, ATP5MF, ATP5MG, ATP5MJ, ATP5MK, ATP5PB, ATP5PD, ATP5PF, ATP5PO, ATP6V0E1, ATP6V1E1, ATP6V1F, ATP6V1G1, ATRAID, AURKAIP1, AZU1, B2M, BAG1, BANF1, BAX, BBLN, BCL7C, BEX4, BID, BLOC1S1, BLOC1S2, BLVRB, BMI1, BRK1, BST2, BTF3, BTF3L4, BZW1, BZW2, C11orf58, C12orf75, C14orf119, C19orf53, C1D, C1QBP, C1orf122, C1orf162, C1orf54, CACYBP, CALM1, CALM2, CALR, CAMTA1, CAPG, CAPZA1, CAPZA2, CARD16, CAT, CBR1, CBX3, CCDC107, CCDC47, CCDC85B, CCDC90B, CCT2, CCT3, CCT4, CCT6A, CCT8, CD1C, CD1D, CD300C, CD47, CD63, CD74, CD81, CD84, CD99, CDC123, CDC26, CDC37, CDC42, CDK2AP2, CDK6, CEBPD, CEBPG, CENPX, CFD, CFL1, CHCHD1, CHCHD10, CHCHD2, CHCHD5, CHMP2B, CHMP4B, CHMP5, CIAO2A, CIAO2B, CIB1, CISD1, CISD2, CISD3, CKLF, CLEC11A, CLIC1, CLNS1A, CLTA, CLTB, CNIH4, COA3, COA4, COA5, COA6, COMMD1, COMMD3, COMMD4, COMMD6, COMMD8, COPE, COPS3, COPS6, COPS9, COPZ1, COX14, COX17, COX20, COX4I1, COX5A, COX5B, COX6A1, COX6B1, COX6C, COX7A2, COX7A2L, COX7B, COX7C, COX8A, COXFA4, CPNE3, CPT1A, CPVL, CRIP1, CSNK2B, CSRP1, CST3, CSTA, CSTB, CTNNBIP1, CTSC, CTSG, CUTA, CWC15, CX3CR1, CYB5R3, CYBA, CYC1, DAD1, DBI, DCTN3, DCTPP1, DCXR, DDAH2, DDT, DDX18, DDX24, DECR1, DEGS1, DENR, DGCR6L, DGUOK, DHRS9, DMAC1, DNAJC1, DNAJC15, DNAJC19, DNAJC4, DNAJC8, DNPH1, DOK2, DPM3, DPY30, DPYSL2, DRAP1, DSTN, DTWD1, DUSP23, DUT, DYNC1I2, DYNC1LI1, DYNLL1, DYNLRB1, EAF2, ECH1, ECHDC1, ECHS1, ECI1, EDF1, EEF1B2, EEF1D, EID1, EIF1AX, EIF1B, EIF2S2, EIF3J, EIF3K, EIF4E2, EIF4EBP1, EIF5A, EIF6, ELOB, ELOC, EMB, EMC4, EMC6, EMP3, ENO1, ENSA, ERH, ESD, ETFB, EVL, FAAP20, FABP5, FAM107B, FAM162A, FAM174C, FAM89B, FAU, FCER1A, FCER1G, FCGRT, FDFT1, FIBP, FIS1, FKBP1A, FKBP2, FLT3, FRG1, FTH1, FTL, FUCA1, FUNDC2, FUOM, FXYD5, GABARAP, GABARAPL2, GADD45GIP1, GAPDH, GAPT, GCHFR, GCNT1, GGA2, GGCT, GHITM, GLO1, GLRX5, GMFG, GNAS, GNG5, GNPDA1, GPX4, GRN, GRPEL1, GSN, GSTP1, GTF2A2, GTF2B, GTF2H5, GTF3A, GTF3C6, GTSF1, GUK1, GYPC, H1-3, H1-4, H2AJ, H2AZ1, H2AZ2, H3-3A, H4C3, HADHA, HAX1, HDAC9, HDDC2, HEBP1, HIGD2A, HIKESHI, HINT1, HINT2, HLA-DMA, HLA-DPA1, HLA-DPB1, HLA-DQA1, HLA-DQB1, HLA-DRA, HLA-DRB1, HLA-DRB5, HMGA1, HMGB1, HMGN1, HMGN2, HMGN3, HNRNPAB, HNRNPF, HOMER3, HOXA10, HSBP1, HSP90AB1, HSP90B1, HSPA8, HSPB1, HSPD1, HSPE1, IAH1, IARS2, IDH1, IDH2, IER3IP1, IFI16, IFI27L2, IFITM2, IFITM3, IFNGR1, IFT25, IGFBP7, IGSF6, IKBIP, IL18, ILF2, IMP3, IRF8, ISCA2, ISCU, ISG15, ISOC2, ITGAE, ITGB1BP1, ITM2C, JPT1, KDELR1, KDELR2, KGD4, KHDRBS1, KIF2A, KRT10, KRTCAP2, LAGE3, LAIR1, LAMTOR1, LAMTOR2, LAMTOR4, LAMTOR5, LAP3, LDHA, LDHB, LGALS1, LGALS3, LILRB4, LMAN1, LMNA, LMO2, LMO4, LRMDA, LSM10, LSM12, LSM2, LSM3, LSM4, LSM5, LSM6, LSM7, LST1, LTAP1, LTC4S, LY6E, LY86, LYRM2, LZIC, MAGOH, MBNL1, MCUR1, MDH1, MDH2, MEA1, MEAF6, MEF2C, MESD, METAP2, METTL26, METTL5, MGST2, MGST3, MICOS10, MICOS13, MIEN1, MIF, MIF4GD, MLEC, MMADHC, MORF4L1, MPC1, MPC2, MPG, MPLKIP, MRPL11, MRPL12, MRPL13, MRPL14, MRPL16, MRPL18, MRPL20, MRPL21, MRPL23, MRPL27, MRPL3, MRPL33, MRPL34, MRPL36, MRPL40, MRPL41, MRPL43, MRPL47, MRPL51, MRPL52, MRPL54, MRPL57, MRPL9, MRPS10, MRPS12, MRPS14, MRPS15, MRPS18B, MRPS18C, MRPS21, MRPS23, MRPS26, MRPS33, MRPS34, MRPS35, MRPS6, MS4A6A, MS4A7, MSLN, MSRB2, MTCH2, MTIF3, MTLN, MYDGF, MYL12A, MYL12B, MYL6, MZT2A, MZT2B, NAA10, NAA20, NAA38, NACA, NAPA, NAXE, NBDY, NCBP2AS2, NDUFA1, NDUFA11, NDUFA12, NDUFA13, NDUFA2, NDUFA3, NDUFA5, NDUFA6, NDUFA8, NDUFAB1, NDUFAF3, NDUFAF8, NDUFB1, NDUFB10, NDUFB11, NDUFB2, NDUFB3, NDUFB4, NDUFB5, NDUFB6, NDUFB7, NDUFB8, NDUFB9, NDUFC1, NDUFC2, NDUFS2, NDUFS3, NDUFS4, NDUFS5, NDUFS6, NDUFS7, NDUFS8, NDUFV2, NEDD8, NENF, NFIA, NHP2, NICOL1, NIFK, NME1, NME3, NME4, NMI, NMT1, NOL7, NOP10, NOPCHAP1, NPC2, NPM1, NRBF2, NREP, NSL1, NUCB2, NUCKS1, NUCLEOLIN, NUDCD2, NUDT1, NUDT5, NUTF2, OAZ1, OLA1, OST4, OSTC, OSTF1, PA2G4, PAK1, PARK7, PARL, PARP1, PAXX, PCBD1, PCMT1, PDAP1, PDCD10, PDCD5, PDCD6, PDIA3, PDIA6, PEBP1, PEPD, PET100, PFDN2, PFDN5, PFN1, PGAM1, PGLS, PHB1, PHPT1, PIGBOS1, PIN1, PIN4, PITPNB, PKIB, PLAC8, PLCG2, PLD3, PLD4, PLIN2, PMVK, PNKD, PNRC1, PNRC2, POLE3, POLE4, POLR2E, POLR2G, POLR2I, POLR2J, POLR2K, POLR2L, POMP, POP5, PPA1, PPA2, PPCS, PPDPF, PPIA, PPIB, PPIH, PPM1G, PPP1CA, PPP1R14B, PPP1R7, PRCP, PRDX1, PRDX2, PRDX3, PRDX4, PRDX5, PRDX6, PRELID1, PRKAR2B, PRKDC, PRMT1, PRR13, PSENEN, PSIP1, PSMA1, PSMA2, PSMA3, PSMA4, PSMA5, PSMA7, PSMB1, PSMB2, PSMB3, PSMB5, PSMB6, PSMB8, PSMB9, PSMC2, PSMC3, PSMC4, PSMD14, PSMD4, PSMD7, PSMD8, PSME1, PSME2, PSMG2, PTGES3, PTMA, PTMS, PTRHD1, PTTG1IP, PYCARD, PYURF, RAB11A, RAB2A, RAB32, RAB34, RAB4A, RAB8A, RAC1, RACK1, RAD23A, RALA, RAMAC, RAN, RANBP1, RBBP4, RBBP7, RBIS, RBM8A, RBX1, REEP3, RER1, REX1BD, RGS10, RGS18, RHEB, RHOA, RHOC, RHOU, RMDN1, RNASE2, RNASE6, RNASEH2B, RNASEH2C, RNF181, RNF5, RNH1, ROMO1, RPA2, RPA3, RPL10, RPL11, RPL12, RPL13, RPL14, RPL18, RPL18A, RPL19, RPL21, RPL22, RPL22L1, RPL23, RPL24, RPL26, RPL26L1, RPL27A, RPL28, RPL29, RPL30, RPL31, RPL32, RPL34, RPL35, RPL35A, RPL36, RPL36A, RPL36AL, RPL37, RPL37A, RPL38, RPL39, RPL41, RPL5, RPL6, RPL7A, RPL8, RPLP0, RPLP1, RPLP2, RPS10, RPS12, RPS13, RPS14, RPS15, RPS15A, RPS17, RPS18, RPS19, RPS20, RPS21, RPS23, RPS24, RPS25, RPS26, RPS27, RPS27A, RPS27L, RPS28, RPS29, RPS3, RPS3A, RPS4X, RPS5, RPS6, RPS7, RPS8, RSL24D1, RTF2, RTRAF, RWDD1, S100A10, S100A11, S100A4, S100A6, SAP18, SCAMP2, SCAND1, SCIMP, SCNM1, SCP2, SDF2L1, SDHC, SDHD, SEC11A, SEC11C, SEC61B, SEC61G, SEC62, SELENOH, SELENOW, SEM1, SEPHS2, SERBP1, SERF2, SESN3, SET, SF3B5, SF3B6, SH3BGRL, SH3BGRL3, SIVA1, SKP1, SLBP, SLC25A39, SLC25A5, SLC39A10, SLC40A1, SLIRP, SMAP1, SMARCB1, SMCO4, SMDT1, SMIM15, SMIM19, SMIM26, SNAPIN, SNRNP25, SNRNP40, SNRPB, SNRPB2, SNRPC, SNRPD1, SNRPD2, SNRPD3, SNRPE, SNRPF, SNRPG, SNU13, SNX3, SNX6, SOD1, SPCS1, SPCS2, SPINT2, SREK1IP1, SRGN, SRI, SRM, SRP14, SRP9, SRSF9, SS18L2, SSB, SSBP1, SSNA1, SSR2, SSR3, SSR4, ST13, STMN1, STOML2, SUB1, SUCLG1, SUMO1, SUMO2, SUMO3, SUPT4H1, SYPL1, TAF10, TAGLN2, TASL, TBCA, TBCB, TCEA1, TCEAL4, TCEAL8, TECR, TEX264, THOC7, TIMM10, TIMM13, TIMM17B, TIMM8B, TIMP1, TIPE2, TIPRL, TMA16, TMA7, TMBIM4, TMBIM6, TMCO1, TMED10, TMED3, TMEM109, TMEM126A, TMEM126B, TMEM141, TMEM14B, TMEM14C, TMEM160, TMEM167A, TMEM179B, TMEM208, TMEM219, TMEM230, TMEM256, TMEM258, TMEM59, TMEM9B, TMSB10, TMSB4X, TNFAIP8, TNNI2, TOMM20, TOMM7, TPI1, TPM3, TPRKB, TRAM1, TRAPPC1, TRAPPC2L, TRAPPC3, TRAPPC6A, TRMT1, TRMT112, TRPM4, TSLIG1, TSTD1, TTC1, TUBA1B, TUBB, TUFM, TXN, TXNDC17, TXNDC9, TXNL4A, TYROBP, UBA52, UBB, UBE2A, UBE2E3, UBE2I, UBE2L3, UBE2M, UBE2N, UBE2V2, UBL5, UCHL3, UCP2, UFC1, UFD1, UQCC2, UQCC5, UQCR10, UQCR11, UQCRB, UQCRFS1, UQCRH, UQCRQ, UVRAG, UXT, VAMP8, VBP1, VDAC2, VDAC3, VEGFB, VKORC1, VMA21, VPS25, VPS28, VPS29, VTI1B, WASHC3, WDR83OS, YBX1, YIF1A, YIF1B, YWHAE, YWHAH, YWHAQ, ZBED11, ZC3H15, ZCRB1, ZNF22, ZNF428, ZNF593, ZNF706, ZNHIT1

Column: mmc2.xlsx-Supplemental_Table_2-Unnamed_13
Genes (710): ABHD5, ABTB1, ACAP1, ACAP2, ACSL1, ADAM10, ADAP2, ADAR, ADCY7, ADD3, ADGRE5, ADPGK, AFF4, AGFG1, AGO4, AHNAK, AKAP13, AKAP9, AKIRIN2, AKNA, ALOX5, AMD1, ANKRD11, ANKRD13D, ANKRD44, ANPEP, ANXA1, ANXA6, AOAH, APAF1, APLP2, APOBR, APP, ARAP1, ARGLU1, ARHGAP26, ARHGAP30, ARHGAP4, ARHGAP45, ARHGDIA, ARHGEF1, ARHGEF2, ARID1A, ARID1B, ARID3A, ARID4B, ARRB2, ASAH1, ASAP1, ASGR1, ASH1L, ATF4, ATF6B, ATG12, ATG16L2, ATM, ATP11A, ATP13A3, ATP1A1, ATP1B3, ATP6V1B2, ATRX, BAZ1A, BAZ2A, BAZ2B, BCLAF1, BDP1, BIN2, BIRC6, BOD1L1, BPTF, BRD2, BRD4, BST1, BTG1, C12orf57, C19orf38, C5AR1, C6orf62, C9orf72, CAMKK2, CAP1, CARS2, CAST, CBX6, CCAR1, CCDC69, CCDC88A, CCDC88B, CCND3, CCNL1, CCNY, CCPG1, CD14, CD163, CD164, CD300E, CD300LF, CD33, CD36, CD4, CD44, CD48, CD55, CD93, CDA, CDK13, CDKN2D, CEBPB, CELF1, CELF2, CERT1, CFLAR, CFP, CHD1, CHD2, CHD4, CHMP1B, CIITA, CKAP4, CLEC12A, CLEC4E, CLEC7A, CLIP1, CLK1, CMIP, CMTM6, COPA, CORO1A, CORO7, COTL1, CPEB4, CREBBP, CSF1R, CSF2RA, CSF3R, CSGALNACT2, CSNK1A1, CSNK1D, CTDSP1, CTNNB1, CTSB, CTSD, CTSS, CUX1, CWC25, CYBB, CYLD, CYP1B1, CYTH1, DAZAP2, DCP2, DDX17, DDX21, DDX39B, DDX3X, DDX3Y, DDX46, DDX5, DGKD, DGKZ, DIAPH1, DICER1, DMXL2, DNAJB6, DNAJC7, DNTTIP2, DOCK2, DOCK8, DOK3, DPYD, DUSP1, DUSP6, DYNC1H1, DYNC1LI2, EEF2, EHBP1L1, EIF1, EIF3A, EIF3D, EIF3L, EIF4A1, EIF4A2, EIF4B, EIF4G2, EIF5, ELF2, EMILIN2, ENTPD1, EP300, EPC1, ERBIN, ERICH1, ETS2, ETV6, EVI2A, EVI2B, EWSR1, FAM120A, FAM133B, FAR1, FBXL5, FBXW7, FCGR2A, FCN1, FERMT3, FES, FGD2, FGD4, FGR, FLI1, FLII, FLNA, FLOT2, FMNL1, FNBP4, FNIP1, FOS, FOSB, FOSL2, FOXN3, FOXP1, FPR1, FUS, FYB1, FYN, GAA, GABARAPL1, GAS7, GASK1B, GCA, GGA1, GGNBP2, GIMAP4, GIT2, GLG1, GLIPR2, GLUL, GNAI2, GNAQ, GNS, GOLGA4, GOLGB1, GPCPD1, GRINA, GRK2, GRK6, GTF2I, HAPSTR1, HCK, HCLS1, HECTD1, HELZ, HERPUD1, HIF1A, HIPK1, HIPK2, HIPK3, HK1, HLA-C, HLA-E, HLA-F, HM13, HMGB2, HNRNPA0, HNRNPA1, HNRNPA2B1, HNRNPH1, HNRNPH3, HNRNPL, HNRNPU, HOOK3, HSP90AA1, ICAM3, ID2, IDS, IER2, IER5, IFI30, IFNGR2, IFRD1, IKZF1, IL10RA, IL17RA, IL6R, ILF3, IMPDH1, INPP5D, INTS6, IQGAP1, IQGAP2, IQSEC1, IRAK3, IRF1, IRS2, ITGAM, ITGAX, ITGB2, ITSN2, IVNS1ABP, JAML, JARID2, JDP2, JMJD1C, JUN, JUNB, JUND, KANSL1, KCNK6, KCTD12, KDM2A, KDM5A, KDM6B, KDM7A, KIAA0930, KIDINS220, KLF10, KLF13, KLF2, KLF4, KLF6, KMT2C, KMT2E, KPNB1, KYNU, LAMP1, LAPTM5, LASP1, LENG8, LEPROT, LILRA5, LILRB2, LILRB3, LPGAT1, LRCH4, LRP1, LRRC25, LRRFIP1, LRRK2, LTA4H, LUC7L3, LYN, LYST, MACF1, MAFB, MAFG, MANBA, MAP2K3, MAP3K1, MAP3K11, MAP3K2, MAP3K3, MAP4K4, MAPK1, MAPK14, MAPKAPK3, MARCKS, MARK3, MAT2A, MBD2, MBOAT7, MCEMP1, MCL1, MDM4, MED13L, MEGF9, METRNL, METTL9, MGAT1, MIDN, MKNK2, MKRN1, MLXIP, MPEG1, MPHOSPH8, MSN, MSRB1, MT-ATP6, MT-ATP8, MT-CO1, MT-CO2, MT-CO3, MT-CYB, MT-ND1, MT-ND2, MT-ND3, MT-ND4, MT-ND4L, MT-ND5, MXD1, MYADM, MYCBP2, MYH9, MYO1F, MYO1G, MYO9B, N4BP2L2, NABP1, NADK, NAIP, NAMPT, NBEAL2, NCF1, NCF2, NCKAP1L, NCOR1, NEMF, NFAM1, NFATC2IP, NFKBIA, NFKBIZ, NIN, NIPBL, NKTR, NLRP1, NLRP12, NOP53, NOTCH2, NPEPPS, NQO2, NR4A2, NRGN, NSD1, NSD3, NUDT3, NUFIP2, NUMB, NUP214, OGA, OGFRL1, OGT, OS9, OSCAR, OXA1L, PABPC1, PABPN1, PADI4, PARP14, PBRM1, PCF11, PCNX1, PCSK7, PDXK, PECAM1, PGD, PHF20L1, PHIP, PHKB, PIAS1, PICALM, PJA2, PKN1, PLAUR, PLBD1, PLCB2, PLEC, PLSCR1, PLXDC2, PLXNB2, PNISR, PNN, PNPLA8, POU2F2, PPP1R12A, PPP1R15A, PPP2R5C, PRAM1, PRDM2, PREX1, PRKAG2, PRKCB, PRKCD, PRKCSH, PRNP, PRPF38B, PRPF40A, PRRC2C, PSAP, PSEN1, PSTPIP1, PTAFR, PTBP1, PTK2B, PTP4A1, PTP4A2, PTPN18, PTPRC, PTPRE, PUM1, PYGL, QKI, QPCT, QSOX1, RAB11FIP1, RAB27A, RAB31, RAB3D, RAF1, RAP2B, RASSF2, RASSF5, RB1CC1, RBBP6, RBM25, RBM26, RBM3, RBM33, RBM39, RBM47, RBM5, RBM6, RBMS1, RBP7, RCSD1, REL, RETN, RFLNB, RGS2, RHOB, RILPL2, RIN3, RIOK3, RIPOR2, RNF149, RNF166, RNF213, RNF24, RNPEPL1, ROCK1, RPL13A, RPL15, RPL3, RPL4, RPS2, RPS4Y1, RPS6KA1, RPS9, RSBN1L, RSRC2, RSRP1, RTN3, RTN4, RXRA, S100A12, S100A9, SAMSN1, SAT1, SCAF11, SDCBP, SELL, SEMA4A, SERINC3, SERPINA1, SETX, SF1, SF3B1, SF3B2, SFPQ, SGK1, SH2B3, SH3BP2, SH3BP5, SHKBP1, SIRPA, SIRT7, SKAP2, SLA, SLC11A1, SLC16A3, SLC24A4, SLC25A37, SLC2A3, SLC2A6, SLC38A10, SLC38A2, SLC43A2, SLC6A6, SLC7A7, SLCO3A1, SLTM, SMAP2, SMCHD1, SMG1, SNX18, SNX27, SOD2, SON, SORL1, SOX4, SP3, SPEN, SPG7, SQOR, SREK1, SRRM2, SRSF11, SRSF2, SRSF3, SRSF4, SRSF5, SRSF6, SRSF7, STAB1, STAT3, STAT6, STK10, STK17B, STK38, STK4, STX16, STXBP2, SUGP2, SULF2, SULT1A1, SUN2, SYK, TACC1, TAOK1, TAPBP, TBXAS1, TCF25, TCIRG1, TESC, TET2, TGFBI, TGOLN2, THBS1, THEMIS2, THOC2, TKT, TLE4, TLR2, TMEM154, TMEM165, TMEM170B, TMEM259, TNFAIP2, TNFRSF14, TNFRSF1B, TNIP1, TNRC6B, TOP1, TRA2A, TRA2B, TRABD, TREM1, TRIM38, TRIM56, TRIM8, TRIOBP, TRIP12, TRPS1, TSC22D3, TSPAN14, TSPO, TTC14, TUBA1A, TUBB4B, TXNIP, TYMP, UBALD2, UBC, UBE2D3, UBE2G2, UBR4, UBXN11, UPP1, USP15, USP16, USP3, USP7, USP8, UTRN, VAMP2, VASP, VCAN, VCL, VIM, VMP1, VNN2, VPS13C, VPS51, VSIR, WAC, WARS1, WASF2, WASHC4, WDFY2, WDR26, WDR74, WIPF1, WNK1, WSB1, XRCC6, XRN2, YBX3, YME1L1, YPEL5, ZBTB7A, ZEB2, ZFAND5, ZFC3H1, ZFP36, ZFP36L1, ZFP36L2, ZNF106, ZNF207, ZNF638, ZNF655, ZYX

Column: mmc2.xlsx-Supplemental_Table_2-Unnamed_14
Genes (416): A1BG, ABRACL, ACTR3, AIF1, AIP, ANAPC11, ANXA2, ANXA5, APRT, ARL6IP4, ARL6IP5, ARLN, ARPC1B, ARPC3, ARPC5, ATG3, ATOX1, ATP5F1E, ATP5IF1, ATP5MC1, ATP5MC2, ATP5MC3, ATP5ME, ATP5MF, ATP5MG, ATP5MK, ATP5PD, ATP5PF, ATP6V0E1, AURKAIP1, AZU1, BANF1, BAX, BID, BLOC1S1, BLVRB, BST2, BTF3L4, C11orf58, C19orf53, C1orf162, CACYBP, CALM1, CALM2, CALR, CAMTA1, CAPZA1, CAPZA2, CARD16, CBR1, CBX3, CCDC90B, CCT3, CD1D, CD47, CD63, CD74, CD81, CDC26, CDC37, CDC42, CDK2AP2, CDK6, CEBPD, CFD, CHCHD1, CHCHD10, CHMP4B, CHMP5, CIAO2B, CLEC11A, CLIC1, CLTA, CNIH4, COA3, COA6, COMMD3, COMMD6, COMMD8, COPS9, COX17, COX20, COX4I1, COX5B, COX6A1, COX6B1, COX6C, COX7A2, COX7B, COX7C, COX8A, COXFA4, CPT1A, CRIP1, CST3, CSTB, CTSC, CWC15, CX3CR1, CYBA, DAD1, DBI, DDAH2, DDT, DENR, DNAJC1, DNAJC8, DOK2, DPM3, DRAP1, DSTN, DUT, DYNC1I2, DYNLL1, DYNLRB1, EAF2, ECH1, ECHDC1, EDF1, EID1, EIF2S2, EIF3J, ELOB, ELOC, EMP3, ENSA, ERH, ETFB, FABP5, FAU, FKBP2, FLT3, FTL, GABARAP, GABARAPL2, GADD45GIP1, GMFG, GNAS, GNG5, GPX4, GSTP1, GTF2A2, GTF2H5, GTF3A, GTF3C6, GUK1, H1-3, H1-4, H2AJ, H2AZ1, H4C3, HLA-DPA1, HLA-DPB1, HLA-DRB1, HLA-DRB5, HMGN1, HMGN3, HNRNPAB, HOMER3, HSBP1, HSP90AB1, HSP90B1, HSPA8, HSPB1, HSPD1, HSPE1, IDH1, IFI16, IFI27L2, IFITM2, IFITM3, IGFBP7, IGSF6, JPT1, KRT10, KRTCAP2, LAIR1, LAMTOR2, LAMTOR4, LAP3, LDHA, LGALS3, LILRB4, LMNA, LMO2, LRMDA, LSM10, LSM5, LSM7, LST1, MBNL1, MDH1, MESD, METTL26, MGST2, MGST3, MICOS10, MICOS13, MIF, MORF4L1, MPLKIP, MRPL14, MRPL18, MRPL20, MRPL21, MRPL27, MRPL33, MRPL34, MRPL41, MRPL51, MRPL52, MRPL57, MRPS18C, MRPS21, MRPS34, MRPS6, MS4A7, MYDGF, MYL12B, MYL6, MZT2B, NAA38, NDUFA1, NDUFA11, NDUFA12, NDUFA13, NDUFA2, NDUFA3, NDUFA6, NDUFAB1, NDUFAF3, NDUFB1, NDUFB11, NDUFB2, NDUFB3, NDUFB4, NDUFB7, NDUFB8, NDUFC1, NDUFC2, NDUFS5, NDUFS6, NDUFS8, NDUFV2, NEDD8, NENF, NICOL1, NME3, NMI, NOL7, NOP10, NUCB2, NUCKS1, NUDT1, OST4, OSTC, OSTF1, PA2G4, PAK1, PARK7, PARP1, PDCD10, PDCD5, PDIA3, PDIA6, PET100, PFDN2, PHB1, PHPT1, PIN4, PLAC8, PLCG2, PLD3, PLIN2, PNRC1, PNRC2, POLR2L, POMP, PPA1, PPDPF, PPIB, PPP1R14B, PRDX1, PRDX2, PRDX3, PRDX5, PRDX6, PRELID1, PSMA4, PSMA7, PSMB6, PSMB8, PSMB9, PSMD4, PSMD8, PSME1, PSME2, PTGES3, PTMA, PTTG1IP, PYCARD, RAN, RBM8A, RBX1, REEP3, REX1BD, RNASE2, RNASEH2C, RNF181, RNH1, ROMO1, RPL11, RPL12, RPL19, RPL22L1, RPL29, RPL31, RPL36A, RPL36AL, RPL41, RPL7A, RPL8, RPS10, RPS15, RPS17, RPS19, RPS21, RPS27L, RPS28, RPS3, RPS4X, RPS5, RPS7, RPS8, S100A10, S100A11, S100A4, S100A6, SAP18, SCAMP2, SCIMP, SDF2L1, SDHD, SEC11C, SEC61B, SEC61G, SELENOH, SELENOW, SEM1, SERBP1, SERF2, SET, SH3BGRL, SIVA1, SLIRP, SMCO4, SNRPD1, SNRPD2, SNRPD3, SNRPG, SNX3, SNX6, SOD1, SPCS2, SREK1IP1, SRI, SRP14, SRP9, SSB, SSR4, ST13, SUB1, SUMO2, TAF10, TAGLN2, TCEA1, TCEAL4, TIMM8B, TIMP1, TMA7, TMCO1, TMEM160, TMEM167A, TMEM258, TMEM59, TMSB10, TPI1, TRAPPC1, TRMT1, TRMT112, TSLIG1, TTC1, TUBA1B, TXN, TXNDC17, UBB, UBE2L3, UBE2V2, UBL5, UCP2, UFC1, UQCC2, UQCC5, UQCR10, UQCR11, UQCRH, VAMP8, VDAC3, VPS28, VPS29, WDR83OS, YBX1, YWHAE, YWHAH, ZNF706, ZNHIT1
